Paper: PMC11267071
Gene lists read by software from the paper's tables and supplementary files (Rummagene). Names were converted to human gene symbols, whatever the organism studied; row order is not kept.

Column: mmc2.xlsx-Table_S4-Table_S4_Significantly_differentially_expressed_genes_between_cribriform_pattern_samples_and_non-cribriform_Gleason_pattern_4_samples_within_the_same_patient
Genes (141): ACSM1, ACY3, ADGRE3, ADORA2B, AQP9, BBOX1, BMP3, BTLA, C3, C5orf46, CADM3, CALCA, CBLN1, CCL19, CCL21, CCR7, CD1C, CD1E, CD207, CD300E, CDH18, CEACAM6, CFB, CFP, CFTR, CHGA, CHI3L2, CKM, CLCA4, CLDN10, CLDN16, COL22A1, CP, CRABP2, CTSE, CXCL1, CXCL17, CXCL2, CXCL5, CXCL6, CXCL8, DAPL1, DAPP1, DSG3, DUOX2, EXOC3L4, FCGR3B, FCN1, FMO2, FPR2, FUT2, GABRP, GALR1, GCSAM, GJB5, GPR171, GPX2, GRIN3A, GZMB, HP, HSD17B13, HSD17B2, IL1B, IL7R, ITGB6, KCNJ15, KCNJ3, KLHDC7B, KRT13, KRT16, KRT4, KRT6A, KRT7, LAMB3, LCN2, LGALS2, LRRC7, LTB, LTF, MMP12, MMP13, MMP7, MS4A1, MTUS2, MUC16, MUC4, MUC5B, NPFFR1, OLFM4, P2RY10, PADI2, PCDH8, PCDHB2, PCP4L1, PDZK1IP1, PGC, PI3, PIGR, PLAC8, PRR4, PRSS21, PYHIN1, RARRES1, REG4, RHCG, S100A14, S100A2, S100A8, S100A9, SAA1, SAA2, SAA2-SAA4, SCG2, SCGB1A1, SCUBE2, SELL, SERPINA1, SERPINA3, SERPINB3, SEZ6L, SGCG, SLC18A1, SLC26A4, SLC34A2, SLPI, SMCO3, SNCAIP, SPIB, SYCE1, TCL1A, TCN1, TF, TLR10, TMEM139, TMEM40, TREM1, VGLL1, VNN2, VSNL1, VTCN1, WFDC2
